Paper: PMC5351647
Gene lists read by software from the paper's tables and supplementary files (Rummagene). Names were converted to human gene symbols, whatever the organism studied; row order is not kept.

Column: oncotarget-08-6483-s003.docx-0-Gene
Caption: chr5 detected by whole-exome sequencing (N = 389) were shown in red dots (see **Supplementary Table S3**)
Genes (137): SREK1, ADGRV1, GFPT2, VCAN, OR2Y1, GPRIN1, PCDHB15, POC5, TCF7, SH3TC2, F2RL1, GRM6, HDAC3, PCDHGA9, MATR3, PPIC, CLTB, PCDHB7, MEGF10, MTREX, CAMK4, FAT2, SH3RF2, GLRA1, ARHGEF28, AP3S1, STK32A, PCDHGC4, UNC5A, RARS1, PCDHA8, ACTBL2, PCDHA1, PCDH1, CDHR2, PCDHB9, PCDHA12, SRA1, DOCK2, HEXB, ST8SIA4, MAT2B, PCDHGA6, DPYSL3, SNCAIP, DDX41, LRRTM2, ETF1, PCDHGA5, MIER3, HTR1A, PDGFRB, SPINK5, ANKRD34B, RASGEF1C, TRPC7, PURA, PCDHGA1, PSD2, MGAT4B, RBM22, PCDHGA10, LARP1, DRD1, UIMC1, PCDHA7, PLPP1, CMYA5, KDM3B, LMAN2, GFM2, NMUR2, FAM170A, DDX4, ZSWIM6, CD74, SIMC1, NSD1, ALDH7A1, RELL2, DELE1, CNOT6, TGFBI, LARS1, P4HA2, TENM2, PCDHB11, HNRNPH1, APC, PCDHB6, TMEM174, LIX1, ENC1, PDLIM7, NPM1, PCDHB3, PPP2R2B, PCDHB8, TRIM7, SFXN1, GABRG2, PWWP2A, CDKL3, SLCO4C1, TBC1D9B, G3BP1, PCDHA4, RAB24, FLT4, RUFY1, ANXA6, ARL15, PCDHB10, PCDHB16, STK10, AFF4, HSPA4, IRF1, MAST4, PCDHGA12, VDAC1, MAP1B, ATP10B, CSNK1A1, PCDHGA3, MRPS27, SLIT3, PCDHAC1, AGGF1, PARP8, ADAM19, PCDHB1, SLC27A6, PCDHGC3, DUSP1, SEMA6A, SYNPO
